Paper: PMC11297689
Source: Rummagene, which extracts columns of genes from supplementary tables. Genes are given as human symbols even where the study used another organism, and not in the table's order.

Column: 40104_2024_1062_MOESM3_ESM.pdf-0-ADPRH
Genes (17): ABHD4 DAGLA DAGLB DDHD1 DDHD2 GDE1 GDPD2 GDPD3 GDPD5 GPAT3 GPAT4 INPP4A INPP4B NAA10 NAA15 PLCB1 PNPLA2

Column: 40104_2024_1062_MOESM3_ESM.pdf-1-NAA20
Genes (18): NAA25 NAA30 NAA35 NAA40 NAA50 NAA60 NAPEPLD NAT1 NAT10 NAT14 NAT9 PTEN PTPN1 PTPN11 PTPN12 PTPN13 PTPN14 PTPN18

Column: 40104_2024_1062_MOESM3_ESM.pdf-2-PTPN2
Genes (18): INPP5A INPP5D INPP5E INPP5F INPP5J INPP5K MBOAT1 MBOAT2 MBOAT7 PTPN21 PTPN22 PTPN23 PTPN3 PTPN4 PTPN5 PTPN6 PTPN7 PTPN9

Column: 40104_2024_1062_MOESM3_ESM.pdf-3-LPCAT1
Genes (19): LPCAT2 LPCAT3 LPCAT4 LYPD3 LYPLA2 PITPNA PITPNB PITPNM1 PITPNM2 PITPNM3 PLA2G10 PLA2G15 PLA2G1B PLA2G2A PLA2G3 PLA2G4A PLA2G4B PLA2G4F PLAAT3

Column: 40104_2024_1062_MOESM3_ESM.pdf-4-PLA2G5
Genes (20): ALOX12 ALOX12B PLA2G6 PLA2G7 PLCB4 PLCD1 PLCD3 PLCD4 PLCG1 PLCG2 PLCH1 PLCH2 PLD1 PLD2 PLPP1 PLPP2 PLPP3 PLPP4 PLPP5 PLPP6

Column: 40104_2024_1062_MOESM3_ESM.pdf-5-ALOX15
Genes (17): ALOX5 ALOXE3 CYP11A1 CYP17A1 CYP1A1 CYP1A2 CYP1B1 CYP20A1 CYP21A2 CYP26B1 CYP27A1 CYP27B1 CYP2B6 CYP2R1 CYP2S1 CYP2U1 CYP2W1

Column: 40104_2024_1062_MOESM3_ESM.pdf-6-CYP39A1
Genes (17): ABHD1 ABHD10 ABHD11 ABHD12 ABHD12B ABHD13 ABHD14A ABHD15 ABHD16B CYP3A5 CYP46A1 CYP4V2 CYP51A1 CYP7B1 CYP8B1 PTGS1 PTGS2

Column: 40104_2024_1062_MOESM3_ESM.pdf-7-ABHD17B
Genes (20): ABHD18 ABHD2 ABHD3 ABHD5 ABHD6 CACNA1A CACNA1B CACNA1C CNR1 CNR2 FAAH GPR119 GPR18 GPR55 MGLL NAAA PPARA PPARG PPARGC1A PPARGC1B

Column: 40104_2024_1062_MOESM3_ESM.pdf-8-CACNA1D
Genes (19): CACNA1G CACNA1H CACNA1S CACNA2D2 CD36 FABP2 FABP3 FABP4 FABP5 FABP6 FABP7 HSPA1A HSPA4 HSPA5 TRPA1 TRPV1 TRPV2 TRPV3 TRPV4

Column: 40104_2024_1062_MOESM3_ESM.pdf-9-HSPA8
Genes (6): HSPA9 SCP2 SLC27A1 SLC27A3 SLC27A4 SLC27A5
